Gene lists read by software from the paper's tables and supplementary files (Rummagene). Names were converted to human gene symbols, whatever the organism studied; row order is not kept.

Genes (20): HOXA11, IGF2, FHIT, KLF5, NEUROG1, AXIN2, PPARG, ITGA4, CBLB, PAX3, LIFR, GRIN2A, TMEFF2, MLH1, NPM1, SH3GL3, SPARC, CDKN2A, RB1, LHFPL6
Column: fgene-08-00097.nxml--Genes_associated
Caption: Table **1**  CpG sites differentially methylated among cancer cell groupsColon cancer cell lines vs. othersLIFRMLH1HOXA11AXIN2PPARGLiver cancer cell lines vs. othersSH3GL3SPARCNEUROG1RB1ITGA4NPM1NMDAR2ACDKN2ACBLBKLF5PAX3Lung cancer cell lines vs. othersIGF2TMEFF2FHITLHFP

Genes (84): KDM4C, TRAF3, CBL, PTEN, CIITA, RECQL4, THBS1, ATM, ID4, LIFR, NPM1, CXCL12, TRIM37, DAPK1, STAT3, E2F3, ALOX15, PPARG, MAL, PSAP, TMEFF2, ERG, CTNNB1, ESR1, MGMT, NTRK3, CDX1, GRIN2A, PAX3, PCM1, FHIT, FOXO4, RAP2A, MSH2, PRCC, TP53, TSHR, PTGS2, VAV1, ITGA4, SH3GL3, RAP1A, TUBG2, SMAD4, CDKN1C, BCL6, IGF2R, NDRG4, SETDB1, ZNF384, GATA5, PDLIM4, FEV, TCF12, RUNX3, ALX4, PYCARD, CDKN2B, LMO1, LHFPL6, PDGFB, PML, HOXA11, CBLB, MUC1, GSDME, CDH13, ZFHX3, RB1, TRAF4, CREB1, TRIM33, B4GALT1, SPARC, BAX, SUFU, TRIM24, BRCA1, RET, PICALM, LCK, KLF5, RASSF1, MLH1
Column: Data_Sheet_1.XLSX-Sheet1-Probe_name
Caption: EpiTect Bisulfite Kit (Qiagen) according to the manufacturer’s instruction. Multiplexed PCR was prepared with **1**  Click here for additional data file

Paper: PMC5507944
